Paper: PMC6914980
Source: Rummagene, which extracts columns of genes from supplementary tables. Genes are given as human symbols even where the study used another organism, and not in the table's order.

Column: CRP2019-8645840.nxml--Target_genes
Genes (6): BCL2, DLL4, E2F1, GATA2, HMGB1, SOCS3
